Source: Rummagene, which extracts columns of genes from supplementary tables. Genes are given as human symbols even where the study used another organism, and not in the table's order.

Genes (10): ATXN2, C9orf72, FUS, NEK1, OPTN, PFN1, SOD1, TBK1, UBQLN2, VCP
Column: ijms-26-05671.nxml-Table_3-Gene

Paper: PMC12193257
